Gene lists read by software from the paper's tables and supplementary files (Rummagene). Names were converted to human gene symbols, whatever the organism studied; row order is not kept.

Genes (154): ECHS1 LAP3 AASS ODC1 CPS1 ALDH4A1 ADH5 FAH HDC BBOX1 AMDHD1 ENOPH1 OGDHL ALDH5A1 TPO ARG2 PCCA CYP1B1 PSAT1 GPT NAGS BUD23 KMO CAD PYCR1 PAH BCAT1 MTR PSPH PDHA2 DNMT1 HADH AUH AOX1 PIPOX MAOB GAD2 TPH2 APIP DAO IVD INMT GNMT PRDX6 ADSL KYNU CKB AADAT VARS2 GLUD1 SARDH PLOD3 ALDH3B1 FTCD HMGCS1 PRODH2 TYRP1 PNMT CDO1 ADI1 GAMT ALDH18A1 ACAT2 CNDP1 MCEE HIBCH MPST PYCR3 HAAO ALDH2 DMGDH DLST TH ALAS1 GLS ASL BCAT2 HSD17B10 TMLHE MAOA GCDH HADHB HGD P4HA1 WARS1 GCAT OGDH PRODH BHMT COMT AMT IARS1 MIF ACADSB AGMAT NOS2 SHMT2 CTH TDO2 HMGCL ADSS2 DLD DBH HPD SAT1 ACADM GLDC MMUT OAT ACADS PDHB EHHADH ALDH6A1 IDO1 BCKDHA OTC OXCT2 ACMSD TYR CAT LDHA AANAT TAT SRM AMD1 MAT1A DDC GFPT1 CHDH AHCY SDS HIBADH LARS1 ASPA AOC3 HNMT GOT2 ACY1 ASS1 CBS ASNS GATM DBT SRR ASH1L PPAT ABAT ALDH9A1 BCKDHB GOT1 AGXT ACAT1 PHGDH AASDHPPT
Column: 41419_2019_1481_MOESM8_ESM.docx-0-Symbol
Caption: in SW480 cells upon SOX12 overexpression; 86 genes showed no significant change (Supplementary Table **S4**)  Supplementary Table S4

Paper: PMC6412063
